Gene lists read by software from the paper's tables and supplementary files (Rummagene). Names were converted to human gene symbols, whatever the organism studied; row order is not kept.

Genes (22): ADAD2 ANK3 ANKRD36C ART3 FNDC1 GUCY1B1 MEGF6 MUC20 MYL5 NLRP3 PDSS1 PNMT PPP1R37 PSPH S100A1 SLC38A6 TMEM156 URB1 YAE1 ZNF107 ZNF446 ZNF541
Column: Table_1.DOC-0-Gene
Caption: discovered by WES, Sanger sequencing was conducted in the patients of three families. Primers (**Supplementary Table 1**)  Click here for additional data file

Genes (8): ANK3 ART3 FNDC1 GUCY1B1 MEGF6 PDSS1 S100A1 SLC38A6
Column: Table_1.DOC-2-Gene; fneur-12-672570.nxml--Gene
Caption: discovered by WES, Sanger sequencing was conducted in the patients of three families. Primers (**Supplementary Table 1**)  Click here for additional data file

Genes (5): ANK3 ART3 FNDC1 GUCY1B1 SLC38A6
Column: fneur-12-672570.nxml--Genes
Caption: eight genes were genotyped, and the results of the association study are summarized in **Table 5**  Replication and association study of sporadic intracranial aneurysms and controlsS100A1PDSS1MEGF6ANK3GUCY1B3FNDC1SLC38A6ART3

Paper: PMC8267376
